Source: Rummagene, which extracts columns of genes from supplementary tables. Genes are given as human symbols even where the study used another organism, and not in the table's order.

Genes (40): ACSL4 ARHGAP1 AXL CCNE2 CDC23 CDK6 E2F5 EFNB1 ERLIN1 FOXJ2 GINS3 GORASP2 HMMR IQGAP3 LMAN2L LRRC40 MAGT1 MAP2K1 MET MPV17L2 NUP210 PACS1 POU2F1 QDPR RDH11 RRAS RRP1B SGPP1 SH3GL1 SIRT1 SLC29A1 SMAD4 SURF4 TAF5 TBC1D13 TGIF2 TMEM109 TPD52 TSEN15 VCL
Column: main.nxml--miR-34a_targets
Caption: forty most highly ranked potential miR-34a, miR-34b, and miR-34c target mRNAs are depicted in **Table 1**  Top 40 predicted miR-34a, miR-34b, and miR-34c target mRNAsGeneVCLACSL4ZDHHC16PRR11E2F5FLOT2MTA2FUT8TUFT1UHRF2PREBAXLPACS1CDK6PPARGC1BLGR4ARHGAP1ERGIC1SH3GL1MAP2K1CDC25AGNPDA1LMAN2LTGIF2LDHAFAM167AMETAP1SGPP1ERLIN1TSPAN14MKI67PIP5K1AE2F3XBP1MCM2ARSBSMPD1BAZ2ASPENSYT1

Genes (40): AMMECR1 ANKS1A AP1S2 AP3M1 API5 ARNT2 BRIP1 C6orf89 CHRAC1 DDX21 DEPDC1 DHTKD1 E2F5 ETS1 GLCE HMGN4 INCENP KIF1A PDK1 PLEKHA1 PPM1K PURB RAD54L2 RCC2 REEP5 RHOU SH3BGRL2 SLC16A14 SLC39A9 SNX1 SYT4 TMED4 TTC33 TUFT1 UHRF2 WNK3 YWHAZ ZC3H15 ZNRF3 ZZZ3
Column: main.nxml--Unnamed_3

Genes (40): ACSL4 ARHGAP1 ARSB AXL BAZ2A CDC25A CDK6 E2F3 E2F5 ERGIC1 ERLIN1 FAM167A FLOT2 FUT8 GNPDA1 LDHA LGR4 LMAN2L MAP2K1 MCM2 METAP1 MKI67 MTA2 PACS1 PIP5K1A PPARGC1B PREB PRR11 SGPP1 SH3GL1 SMPD1 SPEN SYT1 TGIF2 TSPAN14 TUFT1 UHRF2 VCL XBP1 ZDHHC16
Column: main.nxml--Unnamed_6

Genes (201): ACSL1 ACSL4 ADAM10 ADAM12 ADIPOR2 AGTR1 ALDH2 ANK3 AP1B1 AR AREG ARHGAP1 ARHGDIB ATF1 ATG4B ATG5 ATG9A AXIN2 AXL BAX BCL2 BCL6 BIRC5 BMP7 CACNB3 CAMLG CCL22 CCND1 CCNE1 CCNE2 CCR1 CD24 CD274 CD3E CD44 CD47 CDC25A CDK4 CDK6 CNTN2 CREB1 CRHR1 CRTC1 CSF1R CTNNB1 CXCL1 CXCL10 CXCL11 CXCL14 CXCL16 CXCR3 DAAM1 DCX DDN DGKZ DLL1 E2F3 E2F5 EGFR ERBB2 ERN1 FGFR1 FKBP1B FLOT2 FMNL2 FNDC3B FNDC5 FOSL1 FOXJ2 FOXP1 FOXP2 FRAT1 FUT8 GALNT7 GAS1 GATA2 GOLPH3 GPI HDAC1 HDAC7 HK1 HK2 HMGA2 HMGB1 HNF1A HNF4A HNF4G HOXA13 HSPA1A IGF2BP3 IKBKE IL6R ITGAL ITPR2 JAG1 KIT KLB KLF4 KLRK1 L1CAM LDHA LEF1 LGR4 LIMD2 LIN28A LMAN2L LMTK3 LOXL3 LRP6 MAGEA12 MAGEA2 MAGEA3 MAGEA6 MAP2K1 MAP3K9 MAPT MARCHF8 MDM4 MET MMP14 MMP2 MMP9 MPP2 MTA2 MYB MYC MYCN MYH9 NAMPT NANOG NANOS2 NFATC4 NLRC5 NOTCH1 NOTCH2 NOTCH4 NR4A2 NSD2 NUMB NUMBL OAZ2 ORAI3 PACS1 PDGFRA PDGFRB PDK1 PEBP4 PIK3CB PIK3CD PIK3R2 PLCG1 POFUT1 POU5F1 PPP1CC PPP1R10 PPP1R11 PPP3R1 PRF1 PRKCE PRKD1 PYDC1 RAD51 RBP2 RCAN1 RICTOR RRAS SATB1 SATB2 SEMA4B SERPINE1 SGPP1 SIRT1 SIRT6 SMAD4 SNAI1 SOX2 SOX4 SOX7 SRC STIM1 STX1A SYT1 TAB2 TCF7 TGIF2 TPD52 TRAFD1 TREM2 TUFT1 TWIST1 TXNRD2 ULBP2 VAMP2 VAT1 VCL WASF1 WNT1 WNT3 XBP1 YY1 ZNF281
Column: mmc4.docx-0-Gene
Caption: Supplementary data 4

Paper: PMC9764205
